Source: Rummagene, which extracts columns of genes from supplementary tables. Genes are given as human symbols even where the study used another organism, and not in the table's order.

Genes (21): ADA2, ANTXR1, ATF3, CERCAM, CSF1, CTAGE4, DSC3, FIBIN, FOLH1, FOSB, GPR87, ITGA4, LGALS7, LTF, MXRA5, PLPP3, PWP2, SAC3D1, SIK1, TAGAP, TNFAIP3
Column: KGMI_A_2545420_SM8548.xlsx-Sheet1-Supplementary_Table_3_Genes_with_significantly_altered_expression_across_stages_of_Barrett_s_esophagus_to_EAC

Paper: PMC12377100
